Gene lists read by software from the paper's tables and supplementary files (Rummagene). Names were converted to human gene symbols, whatever the organism studied; row order is not kept.

Genes (20): ARNT2 BASP1 BTF3L4 CAVIN1 CDC45 KCNH8 KCNIP3 LGALS3 MYT1 PATZ1 POGZ PYCARD RAB32 SATB1 TNFRSF1A TOB1 WWTR1 ZMYND12 ZNF217 ZNF300
Column: v1.xml-Table_1-Glioblastoma_network

Genes (20): AKAP8L BATF HLA-DQB1 HMGA2 HTATIP2 JAK2 JARID2 KLF12 MORF4L1 NFKB1 NOD2 PML RNF19A SMAD4 SPDEF SREBF1 TGFB3 TRIM29 YWHAH ZNF500
Column: v1.xml-Table_1-Unnamed_2

Paper: PMC3911770
